Source: Rummagene, which extracts columns of genes from supplementary tables. Genes are given as human symbols even where the study used another organism, and not in the table's order.

Genes (67): TSPAN5, STOM, DSG1, BCAM, ERBB4, CELSR2, ITGB1, FAM234A, ITGA5, MCAM, CD82, SLC7A5, DAG1, MRC2, ATP7A, CD44, ATP13A3, ATP1A1, TSPAN14, PLXNB2, SLC3A2, ABCB1, STX4, SLC12A2, CD151, ATP2B4, HLA-C, ADAM10, PCDHB5, ATP1B1, STX3, ACVR1, NECTIN3, ATP1B3, PTPRF, CD9, PDGFRB, MMP14, TENM3, MYOF, CNTNAP1, L1CAM, ADGRG1, GPRC5B, SLC44A1, TSPAN9, SLC44A2, PTGFRN, TFRC, STX2, CD81, ADGRL2, SDK2, IGSF8, ITGA2, ROBO1, TENM2, LNPEP, ITGA3, ADAM17, CNNM4, CXADR, ATP2B1, ITGA6, OCLN, HLA-B, SLC16A2
Column: 18_2015_2111_MOESM1_ESM.xlsx-CD9-Unnamed_1
Caption: Supplementary Table 1: full list of plasma membrane associated integral proteins co-immunoprecipitated with CD9, Tspan5 or Tspan15 The table show the integral proteins known to be present at the plasma membrane and co-immunoprecipitated with a CD9 mAb from U2OS-N1 cells, or with GFP-tagged CD9, Tspan5 or Tspan15 using GFP trap beads, from cells transfected with the respective tetraspanin. The subcellular location is provided by uniprot. The other columns correspond to the results of protein identification performed using proteome discoverer: score, number of unique peptides, area (relative abundance), total number of peptides corresponding to the protein, number of PSM (peptide-spectrum match). Supplementary Table 2: Comparison of ADAM10 ADC and distribution of the different modes of diffusion at the cell periphery or center (XLSX 36 kb)

Genes (99): ITGA5, ADGRL1, DAG1, CELSR2, PTPRF, ADGRG1, SIGMAR1, EFNB1, FAM234A, TSPAN5, TSPAN15, TENM2, SDK2, MTDH, PLXND1, DCBLD2, HLA-B, ADCY6, TENM3, SDC4, ENG, PSEN1, NCSTN, IGF2R, NPR2, BCAM, CNNM3, PCDHGC3, HLA-C, TFRC, TSPAN14, CD276, TSPAN9, CSPG4, ATP1B3, NEO1, CKAP4, MMP14, IL27RA, LDLR, ACE, IGSF3, CD9, ABCB1, MYOF, SCARB1, STX3, SLC16A1, ADGRL2, NOTCH2, DAGLB, MRC2, ATP2B4, PCDHB5, SLC3A2, PDGFRB, VPS28, APMAP, NRP1, ITGA3, CD151, ADAM10, MMP15, CDH2, STX4, ALCAM, OCLN, ERBB4, GPRC5B, SLC39A14, IGSF8, RABAC1, ADAM17, MCAM, CNTNAP1, C1QBP, PTK7, SLC7A5, GNAI2, ITGB1, LRFN1, SLC44A1, ITGA2, LRP10, STOM, PTGFRN, EPHB2, ITM2C, NINJ1, PTPRA, CD81, ANTXR1, ATP1A1, ITGA6, CD44, ITM2B, GNA11, LAYN, PLXNB2
Column: 18_2015_2111_MOESM1_ESM.xlsx-T5_T15_exp_1-Unnamed_1

Genes (82): MMP15, PLXNB2, CNTNAP1, NEO1, DCBLD2, LRP10, CD81, PDGFRB, IGSF3, GPC1, TSPAN14, NPR2, NOTCH2, ITGA5, ADAM10, PTPRF, LDLR, APMAP, ITGA2, TSPAN9, IGSF8, TSPAN15, ALCAM, NCSTN, ITM2C, DAGLB, SDK2, EPHB2, OCLN, CD276, TENM2, SLC44A2, CDH2, JAM3, ADAM9, STOM, MMP14, HLA-B, CD151, CKAP4, CD109, CSPG4, NOTCH3, ATRN, ITGB1, LRP1, ITGA6, SDC4, SDC2, IFITM3, CD9, ATP2B4, ADGRL2, STX2, ALDH3B1, SCARB1, CD44, ACE, CELSR2, TENM3, IGF2R, CLDN1, CXADR, SLC39A14, MYOF, ADGRL1, RABAC1, TSPAN3, TFRC, CD46, MRC2, PTGFRN, ITGA3, MCAM, SIGMAR1, STX4, PLXND1, ADAM17, BCAM, TSPAN5, CD63, STX3
Column: 18_2015_2111_MOESM1_ESM.xlsx-T5_T15_exp2-Unnamed_1

Genes (28): ITGA6, IGSF8, CD81, APMAP, PDGFRB, CD82, TENM3, SLC39A14, BCAM, CD63, PTGFRN, ITGB1, PTPRF, SLC44A1, CD9, ITGA3, MFGE8, SLC3A2, STX4, CSPG4, ATP1A1, ADAM10, TSPAN9, TSPAN5, TSPAN15, TFRC, MMP14, TSPAN14
Column: 18_2015_Article_2111.nxml--Gene_name
Caption: membrane proteins associating with ADAM10 according to the expression of Tspan5 or Tspan15 (Table **2**)  Plasma membrane-associated integral proteins co-immunoprecipitated with ADAM10 from U2OS-N1 cells expressing Tspan5 or Tspan15Tspan15ADAM10TSPAN5CD9TSPAN14CD81TSPAN9CD82CD63TSPAN15ITGB1ITGA3ITGA6PTGFRNIGSF8SLC44A1MFGE8TENM3APMAPTFRCSTX4ATP1A1MMP14PTPRFSLC3A2BCAMSLC39A14CSPG4PDGFRB

Paper: PMC4819958
